Gene lists read by software from the paper's tables and supplementary files (Rummagene). Names were converted to human gene symbols, whatever the organism studied; row order is not kept.

Genes (2254): A1BG, A1CF, A2M, A2ML1, A4GALT, A4GNT, AAAS, AACS, AADAC, AADACL2, AADAT, AAGAB, AAK1, AAMDC, AAMP, AANAT, AAR2, AARS1, AARS2, AARSD1, AASDH, AASDHPPT, AASS, AATF, ABAT, ABCA1, ABCA12, ABCA13, ABCA2, ABCA3, ABCA4, ABCA5, ABCA6, ABCA7, ABCA8, ABCA9, ABCB1, ABCB10, ABCB11, ABCB4, ABCB5, ABCB6, ABCB7, ABCB8, ABCB9, ABCC1, ABCC10, ACSBG2, ACSF2, ACSF3, ACSL1, ACSL3, ACSL4, ADISSP, AKAP19, ARLN, AZIN2, AZU1, B2M, B3GALNT1, B3GALT1, B3GALT2, B3GALT4, B3GALT5, B3GALT6, B3GAT1, B3GAT3, B3GLCT, B3GNT2, B3GNT3, B3GNT4, B3GNT5, B3GNT6, B3GNT7, B3GNT8, B3GNT9, B4GALNT1, B4GALNT2, B4GALNT3, B4GALNT4, B4GALT1, B4GALT2, B4GALT3, B4GALT4, B4GALT5, B4GALT6, B4GALT7, B4GAT1, B9D1, B9D2, BAALC, BAAT, BABAM1, BABAM2, BACE1, BACE2, BACH1, BACH2, BAD, BAG1, BAG2, BAG3, BAG4, BAG5, BAG6, BAHCC1, BAHD1, BAIAP2, BAIAP2L1, BAIAP2L2, BAIAP3, BAK1, BAMBI, BANF1, BANF2, BANK1, BANP, BAP1, BARD1, BARHL1, BARX1, BARX2, BASP1, BATF, BATF2, BATF3, BAX, BAZ1A, BAZ1B, BAZ2A, BAZ2B, BBC3, BBLN, BBOF1, BBOX1, BBS1, BBS10, BBS12, BBS2, BBS4, BBS5, BBS7, BBS9, BBX, BCAM, BCAN, BCAP29, BCAP31, C1QA, C1QB, C1QBP, C1QC, C1QL1, C1QTNF1, C1QTNF12, C1QTNF2, C1QTNF3, C1QTNF4, C1QTNF5, C1QTNF6, C1QTNF7, C1QTNF9, C1R, C1RL, C1S, C1orf122, C1orf159, C1orf162, C1orf174, C1orf198, C1orf21, C1orf210, C1orf216, C1orf35, C1orf50, C1orf52, C1orf53, C1orf54, C1orf56, C1orf74, C1orf87, C1orf94, C2, C20orf141, C20orf144, C20orf173, C20orf202, C20orf204, C20orf96, C21orf58, C21orf91, C22orf15, C22orf23, C22orf31, C22orf39, C22orf42, C2CD2, C2CD2L, C2CD3, C2CD4B, C2CD4C, C2CD5, C2orf15, C2orf42, C2orf68, C2orf69, C2orf72, C2orf76, C2orf80, C2orf81, C2orf92, C3, C3AR1, C3orf18, C3orf22, C3orf38, C3orf52, C3orf70, C3orf80, C3orf85, C4BPA, C4BPB, C4orf17, C4orf33, C4orf36, C4orf46, C4orf54, C5, C5AR1, C5AR2, C5orf15, C5orf22, C5orf24, C5orf34, C5orf46, C5orf47, C5orf58, C5orf63, C6, C6orf118, C6orf120, C6orf136, C6orf141, C6orf15, C6orf163, C6orf47, C6orf52, C6orf58, C6orf62, C6orf89, C7, C7orf25, C7orf33, C7orf57, C8A, C8B, C8G, C8orf33, C8orf34, C8orf48, C8orf58, C8orf74, C8orf76, C8orf82, C9orf152, C9orf40, C9orf43, C9orf50, C9orf57, C9orf72, C9orf78, C9orf85, CA1, CA10, CA11, CA12, CA13, CA14, CA2, CA3, CA4, CA5A, CA5B, CA6, CA7, CA8, CA9, CAAP1, CAB39, CAB39L, CABIN1, CABLES1, CABLES2, CABP1, CABP2, CABP4, CABP5, CABP7, CABS1, CABYR, CACFD1, CACHD1, CACNA1A, CACNA1B, CACNA1C, CACNA1D, CACNA1E, CACNA1F, CACNA1G, CACNA1H, CACNA1I, CACNA1S, CACNA2D1, CACNA2D2, CACNA2D3, CACNA2D4, CACNB1, CACNB2, CACNB3, CACNB4, CACNG1, CACNG2, CACNG3, CACNG4, CACNG5, CACNG6, CACNG7, CACNG8, CACTIN, CACUL1, CACYBP, CAD, CADM1, CADM2, CADM3, CADM4, CADPS, CADPS2, CAGE1, CALB1, CALB2, CALCA, CALCB, CALCOCO1, CALCOCO2, CALCR, CALCRL, CALD1, CALHM1, CALHM2, CALHM3, CALHM4, CALHM5, CALHM6, CALM1, CALM2, CALM3, CALML3, CALML4, CALML5, CALML6, CALN1, CALR, CALR3, CALU, CALY, CAMK1, CAMK1D, CAMK1G, CAMK2A, CAMK2B, CAMK2D, CAMK2G, CAMK2N1, CAMK2N2, CAMK4, CAMKK1, CAMKK2, CAMKMT, CAMKV, CAMLG, CAMP, CAMSAP1, CAMSAP2, CAMSAP3, CAMTA1, CAMTA2, CAND1, CAND2, CANT1, CANX, CAP1, CAP2, CAPG, CAPN1, CAPN10, CAPN11, CAPN12, CAPN13, CAPN14, CAPN15, CAPN2, CAPN3, CATSPERT, CEP15, CFAP107, CFAP20DC, CFAP276, CFAP90, CFAP95, CHLSN, CIBAR1, CIMAP3, CIMIP1, CIMIP2C, CIMIP5, CIMIP6, CIROZ, DEMA1, DNAAF6, DOK5, DOK6, DOK7, DOLK, DOLPP1, DONSON, DOP1A, DOP1B, DOT1L, DPAGT1, DPCD, DPEP1, DPEP2, DPEP3, DPF1, DPF2, DPF3, DPH2, DPH3, DPH5, DPH6, DPH7, DPM1, DPM2, DPM3, DPP10, DPP3, DPP4, DPP6, DPP7, DPP8, DPP9, DPPA2, DPPA4, DPPA5, DPT, DPY19L1, DPY19L2, DPY19L4, DPY30, DPYD, DPYS, DPYSL2, DPYSL3, DPYSL4, DPYSL5, DQX1, DR1, DRAM1, DRAM2, DRAP1, DRAXIN, DRC1, DRC10, DRC11, DRC3, DRC7, DRC9, DRD1, DRD2, DRD3, DRD4, DRD5, DRG1, DRG2, DRICH1, DROSHA, DRP2, DSC1, DSC2, DSC3, DSCAM, DSCAML1, DSCC1, DSE, DSEL, DSG1, DSG2, DSG3, DSN1, DSP, DSPP, DST, DSTN, DSTYK, DTD1, DTD2, DTL, DTNA, DTNB, DTNBP1, DTWD1, DTX1, DTX2, DTX3, DTX4, DTYMK, DUOX1, DUOX2, DUOXA1, DUOXA2, DUS1L, DUS2, DUS3L, DUS4L, DUSP1, DUSP10, EPCIP, FAM194C, FAM76A, FAM76B, FAM78A, FAM81B, FAM89A, FAM89B, FAM8A1, FAM90A1, FAM91A1, FAM9A, FAM9B, FAN1, FANCA, FANCB, FGL1, FGL2, FGR, FH, FHAD1, FHDC1, FHIT, FHL1, FHL2, FHL3, FHL5, FHOD1, FHOD3, FIBCD1, FIBIN, FIBP, FICD, FIG4, FIGLA, FIGN, FIGNL1, FILIP1, FILIP1L, FIP1L1, FIS1, FITM1, FITM2, FSAF1, GARIN1A, GARIN1B, GARIN5A, GARIN5B, GNA15, GNAI1, GNAI2, GNAI3, GNAL, GNAO1, GNAQ, GNAS, GNAT1, GNAT2, GNAT3, GNAZ, GNB1, GNB1L, GNB2, GNB3, GNB4, GNB5, GNE, GNG11, GNG12, GNG13, GNG2, GNG3, GNG4, GNG5, GNG7, GNG8, GNGT1, GNGT2, GNL1, GNL2, GNL3, GNL3L, GNLY, GNMT, GNPAT, GNPDA1, GNPDA2, GNPNAT1, GNPTAB, GNPTG, GNRH1, INSL4, INSL5, INSL6, INSM1, INSM2, INSR, INSRR, INSYN1, INSYN2A, INTS1, INTS10, INTS11, INTS12, INTS13, INTS14, INTS15, INTS2, INTS3, INTS4, INTS5, INTS6, INTS6L, INTS7, INTS8, INTS9, INTU, INVS, IP6K1, IP6K2, IP6K3, IPCEF1, IPMK, IPO11, IPO13, IPO4, IPO5, IPO8, IPPK, IQCB1, IQCC, IQCE, IQCF1, IQCF2, IQCF3, IQCF5, IQCF6, IQCH, IQCK, IQCM, IQCN, IQGAP1, IQGAP2, IQGAP3, IQSEC1, IQSEC2, IQSEC3, IQUB, IRAK1, IRAK1BP1, IRAK2, IRAK3, IRAK4, IRF1, IRF2, IRF2BP1, IRF2BP2, IRF2BPL, IRF3, IRF4, IRF5, IRF6, IRF7, IRF8, IRF9, IRGC, IRGM, IRGQ, IRS1, IRS2, IRS4, IRX1, IRX2, IRX3, IRX4, IRX5, ISCA1, ISCA2, ISCU, ISG15, ISG20, ISG20L2, ISL1, ISL2, ISLR, ISLR2, ISM1, ISM2, ISOC1, ISOC2, IST1, ISX, ISY1, ISYNA1, ITCH, ITFG1, ITGA10, ITGA11, ITGA2, ITGA2B, ITGA3, ITGA4, ITGA5, ITGA6, ITGA7, ITGA8, ITGA9, ITGAD, ITGAE, ITGAL, ITGAM, ITGAV, ITGAX, ITGB1, ITGB1BP1, ITGB1BP2, ITGB2, ITGB3, ITGB3BP, ITGB4, ITGB5, ITGB6, ITGB7, ITGB8, ITGBL1, ITIH1, ITIH2, ITIH3, ITIH4, ITIH5, ITIH6, ITK, ITLN1, ITM2A, ITM2B, ITM2C, ITPA, ITPK1, ITPKA, ITPKB, ITPKC, ITPR1, ITPR2, ITPR3, ITPRID1, ITPRID2, ITPRIP, ITPRIPL1, ITPRIPL2, ITSN1, ITSN2, IVD, IVL, IVNS1ABP, IWS1, IYD, IZUMO1, IZUMO2, IZUMO4, JADE1, JADE2, JADE3, JAG1, JAG2, JAGN1, JAK1, JAK2, JAK3, JAKMIP1, JAKMIP2, JAKMIP3, JAM2, JAM3, JAML, JARID2, JAZF1, JCAD, JCHAIN, JDP2, JHY, JKAMP, JMJD1C, JMJD4, JMJD6, JMJD7-PLA2G4B, JMJD8, JMY, JOSD1, JOSD2, JPH1, JPH2, JPH3, JPT1, JPT2, JRK, JRKL, JSRP1, JTB, JUN, JUNB, JUND, JUP, KALRN, KANK1, KANK2, KANK3, KANK4, KANSL1, KANSL1L, KANSL2, KANSL3, KARS1, KAT14, KAT2A, KAT2B, KAT5, KAT6A, KAT6B, KAT8, KATNA1, KATNAL1, KATNAL2, KATNB1, KATNBL1, KAZALD1, KAZN, KBTBD11, KBTBD12, KBTBD2, KBTBD3, KBTBD4, KBTBD6, KBTBD7, KBTBD8, KCMF1, KCNA1, KCNA10, KCNA2, KCNA3, KCNA4, KCNA5, KCNA7, KCNAB1, KCNAB2, KCNAB3, KCNB1, KCNB2, KCNC1, KCNC2, KCNC3, KCNC4, KCND1, KCND2, KCND3, KCNE1, KCNE2, KCNE3, KCNE4, KCNE5, KCNF1, KCNG1, KCNG2, KCNG3, KCNG4, KCNH1, KCNH2, KCNH3, KCNH4, KCNH5, KCNH6, KCNH7, KCNH8, KCNIP1, KCNIP2, KCNIP3, KCNIP4, KCNJ1, KCNJ10, KCNJ11, KCNJ13, KCNJ14, KCNJ15, KCNJ16, KCNJ2, KCNJ3, KLHL27, LMTK1, LTAP1, MACIR, MISO1, MTRES1, NHERF4, NICOL1, OGFR, OGFRL1, OGG1, OGN, OGT, OIP5, OIT3, OLA1, OLAH, OLFM1, OLFM2, OLFM3, OLFM4, OLFML1, OLFML2A, OLFML2B, OLFML3, OLIG2, OLIG3, OLR1, OMA1, OMD, OMG, OMP, ONECUT1, ONECUT2, ONECUT3, OOEP, OOSP2, OPA1, OPA3, OPALIN, OPCML, OPLAH, OPN1SW, OPN3, OPN4, OPN5, OPRD1, OPRK1, OPRL1, OPRM1, OPRPN, OPTC, OPTN, OR10A3, OR10A4, OR10A5, OR10C1, OR10H1, OR10H2, OR10H3, OR10J1, OR11A1, OR12D2, OR12D3, OR14J1, OR1A1, OR1A2, OR1C1, OR1D2, OR1F1, OR1G1, OR1I1, OR1J2, OR1J4, OR1Q1, OR2A4, OR2B2, OR2B3, OR2B6, OR2C1, OR2C3, OR2F1, OR2F2, OR2H1, OR2H2, OR2J2, OR2J3, OR2K2, OR2L13, OR2L2, OR2M4, OR2S2, OR2W1, OR3A1, OR3A2, OR3A3, OR4D1, OR4D2, OR51B2, OR51B4, OR51B5, OR51B6, OR51E2, OR51I1, OR51I2, OR51M1, OR52A1, OR52D1, OR5I1, OR5J2, OR5K1, OR5L2, OR5P2, OR5P3, OR5V1, OR6A2, OR6B1, OR7A10, OR7A17, OR7A5, OR7C1, OR7C2, OR7D2, OR7E24, OR8B8, OR8D1, OR8D2, OR8G1, ORAI1, ORAI2, ORAI3, ORC1, ORC2, ORC3, ORC4, ORC5, ORC6, ORM1, ORMDL1, ORMDL2, ORMDL3, OS9, OSBP, OSBP2, OSBPL10, OSBPL11, OSBPL1A, OSBPL2, OSBPL3, OSBPL5, OSBPL6, OSBPL7, OSBPL8, OSBPL9, OSCAR, OSCP1, OSER1, OSGEP, OSGEPL1, OSGIN1, OSGIN2, OSM, OSMR, OSR1, OSR2, OSTC, OSTF1, OSTM1, OTC, OTOF, OTOGL, OTOR, OTOS, OTP, OTUB1, OTUB2, OTUD1, OTUD3, OTUD4, OTUD5, OTUD6B, OTUD7A, OTUD7B, OTULIN, OTULINL, OTX1, OTX2, OVGP1, OVOL1, OVOL2, OVOL3, OXA1L, OXCT1, OXER1, OXGR1, OXLD1, OXNAD1, OXR1, OXSM, OXSR1, OXT, OXTR, P2RX1, P2RX2, P2RX3, P2RX4, P2RX5, P2RX6, P2RX7, P2RY1, P2RY10, P2RY12, P2RY13, P2RY14, P2RY2, P2RY4, P2RY6, P3H1, P3H2, P3H3, P3H4, P4HA1, P4HA2, P4HA3, P4HB, P4HTM, PA2G4, PAAF1, PABPC1L, PABPC3, PABPC4, PABPC4L, PABPC5, PACC1, PACRG, PACRGL, PACS1, PACSIN1, PACSIN2, PACSIN3, PADI1, PADI2, PADI3, PADI4, PAEP, PAF1, PAFAH1B1, PAFAH1B2, PAFAH1B3, PAFAH2, PAG1, PAGE1, PAGE4, PAGE5, PAGR1, PAH, PAICS, PAIP1, PAIP2, PAK1, PAK1IP1, PAK2, PAK3, PAK4, PAK5, PAK6, PALB2, PALD1, PALLD, PALM, PALM3, PALMD, PAM, PAM16, PAMR1, PAN2, PAN3, PANK1, PANK2, PANK3, PANK4, PANX1, PANX2, PANX3, PAOX, PAPLN, PAPOLA, PAPOLB, PAPOLG, PAPPA, PAPPA2, PAPSS1, PAPSS2, PAQR3, PAQR4, PAQR5, PAQR6, PAQR7, PAQR8, PAQR9, PARD3, PARD3B, PARD6A, PARD6B, PARD6G, PARK7, PARL, PARM1, PARN, PARP1, PARP10, PARP11, PARP12, PARP14, PARP15, PARP16, PARP2, PARP3, PARP6, PARP8, PARP9, PARPBP, PARS2, PARVA, PARVB, PARVG, PASD1, PASK, PATE1, PATE2, PATJ, PATL1, PATL2, PATZ1, PAWR, PAX1, PAX2, PAX3, PAX4, PAX5, PAX6, PAX7, PAX8, PAX9, PAXBP1, PAXIP1, PAXX, PBDC1, PBK, PBLD, PBOV1, PBRM1, PBX1, PBX2, PBX3, PBX4, PBXIP1, PC, PCARE, PCBD1, PCBD2, PCBP1, PCBP2, PCBP3, PCBP4, PCCA, PCCB, PCDH1, PCDH10, PCDH11X, PCDH11Y, PCDH12, PCDH15, PCDH17, PCDH18, PCDH19, PCDH20, PCDH7, PCDH8, PCDH9, PCDHA10, PCDHA5, PCDHA9, PCDHAC1, PCDHAC2, PCDHB1, PCDHB10, PCDHB11, PCDHB12, PCDHB13, PCDHB14, PCDHB15, PCDHB16, PCDHB2, PCDHB3, PCDHB4, PCDHB5, PCDHB6, PCDHB7, PCDHB8, PCDHB9, PCDHGA1, PCDHGA10, PCDHGA9, PCDHGB5, PCDHGB6, PCDHGB7, PCDHGC3, PCDHGC4, PCDHGC5, PCED1A, PCED1B, PCF11, PCGF1, PCGF2, PCGF3, PCGF5, PCGF6, PCID2, PCIF1, PCK1, PCK2, PCLAF, PCM1, PCMT1, PCMTD1, PCMTD2, PCNA, PCNP, PCNT, PCNX1, PCNX2, PCNX3, PCNX4, PCOLCE, PCOLCE2, PCP2, PCP4, PCP4L1, PCSK1, PCSK1N, PCSK2, PCSK4, PCSK5, PCSK7, PCSK9, PCTP, PCYOX1, PCYOX1L, PCYT1A, PCYT1B, PCYT2, PDAP1, PDC, PDCD1, PDCD10, PDCD11, PDCD1LG2, PDCD2, PDCD2L, PDCD4, PDCD5, PDCD6, PDCD6IP, PDCD7, PDCL, PDCL2, PDE10A, PDE11A, PDE12, PDE1A, PDE1B, PDE1C, PDE2A, PDE3A, PDE3B, PDE4A, PDE4B, PDE4C, PDE4D, PDE5A, PDE6A, PDE6C, PDE6D, PDE6G, PDE6H, PDE7A, PDE7B, PDE8A, PDE8B, PDE9A, PDGFB, PDGFC, PDGFD, PDGFRA, PDGFRB, PDGFRL, PDHA1, PDHA2, PDHB, PDHX, PDIA2, PDIA3, PDIA4, PDIA5, PDIA6, PDIK1L, PDILT, PDK1, PDK2, PDK3, PDK4, PDLIM1, PDLIM2, PDLIM3, PDLIM4, PDLIM5, PDLIM7, PDP1, PDP2, PDPK1, PDPN, PDPR, PDRG1, PDS5A, PDS5B, PDSS1, PDSS2, PDX1, PDXDC1, PDXK, PDYN, PDZD11, PDZD2, PDZD4, PDZD7, PDZD8, PDZD9, PDZK1, PDZK1IP1, PDZRN3, PDZRN4, PEA15, PEAK1, PEAR1, PEBP1, PEBP4, PECAM1, PECR, PEF1, PEG10, PEG3, PELI1, PELI2, PELI3, PELO, PELP1, PEMT, PENK, PEPD, PER1, PER2, PER3, PERM1, PERP, PES1, PEX1, PEX10, PEX11A, PEX11B, PEX11G, PEX12, PEX13, PEX14, PEX16, PEX19, PEX2, PEX26, PEX3, PEX39, PEX5, PEX5L, PEX6, PEX7, PF4, PF4V1, PFAS, PFDN1, PFDN2, PFDN4, PFDN5, PFDN6, PFKFB1, PFKFB2, PFKFB3, PFKFB4, PFKL, PFKM, PFKP, PFN1, PFN2, PFN4, PGAM2, PGAM5, PGAP1, PGAP2, PGAP3, PGBD1, PGBD2, PGBD4, PGBD5, PGC, PGCKA1, PGD, PGF, PGGHG, PGGT1B, PGK1, PGK2, PGLS, PGLYRP1, PGLYRP2, PGLYRP3, PGLYRP4, PGM1, PGM2, PGM2L1, PGM3, PGM5, PGP, PGPEP1, PGR, PGRMC1, PGRMC2, PGS1, PHACTR1, PHACTR2, PHACTR3, PHACTR4, PHAX, PHB1, PHB2, PHC2, PHC3, PHETA1, PHETA2, PHEX, PHF1, PHF10, PHF11, PHF12, PHF13, PHF14, PHF19, PHF2, PHF20, PHF20L1, PHF21A, PHF21B, PHF23, PHF24, PHF3, PHF5A, PHF6, PHF7, PHF8, PHGDH, PHGR1, PHIP, PHKA1, PHKA2, PHKB, PHKG1, PHKG2, PHLDA1, PHLDA2, PHLDA3, PHLDB2, PHLDB3, PHLPP1, PHLPP2, PHOSPHO1, PHOSPHO2, PHOX2A, PHOX2B, PHPT1, PHRF1, PHTF1, PHTF2, PHYH, PHYHD1, PHYHIP, PHYHIPL, PHYKPL, PI15, PI16, PI3, PI4K2A, PI4K2B, PI4KA, PI4KB, PIANP, PIAS1, PIAS2, PIAS3, PIAS4, PIBF1, PICALM, PICK1, PID1, PIDD1, PIERCE1, PIEZO1, PIEZO2, PIF1, PIGA, PIGB, PIGC, PIGF, PIGG, PIGH, PIGK, PIGL, PIGM, PIGN, PIGO, PIGP, PIGQ, PIGR, PIGS, PIGT, PIGU, PIGV, PIGW, PIGX, PIGY, PIGZ, PIH1D1, PIH1D2, PIK3AP1, PIK3C2A, PIK3C2B, PIK3C2G, PIK3C3, PIK3CA, PIK3CB, PIK3CD, PIK3CG, PIK3IP1, PIK3R1, PIK3R2, PIK3R3, PIK3R4, PIK3R5, PIKFYVE, PILRA, PIM1, PIM2, PIM3, PIMREG, PIN1, PIN4, PINK1, PINLYP, PINX1, PIP, PIP4K2A, PIP4K2B, PIP4K2C, PIP4P1, PIP4P2, PIP5K1A, PIP5K1B, PIP5K1C, PIPOX, PIR, PITHD1, PITPNA, PITPNB, PITPNC1, PITPNM1, PITPNM2, PITPNM3, PITRM1, PITX1, PITX2, PITX3, PIWIL1, PIWIL2, PIWIL4, PJA1, PJA2, PKD1, PKD1L1, PKD1L2, PKD2, PKD2L1, PKD2L2, PKDCC, PKDREJ, PKHD1, PKHD1L1, PKIA, PKIB, PKIG, PKLR, PKM, PKMYT1, PKN1, PKN2, PKN3, PKNOX1, PKNOX2, PKP1, PKP2, PKP3, PKP4, PLA1A, PLA2G10, PLA2G12A, PLA2G12B, PLA2G15, PLA2G1B, PLA2G2A, PLA2G2D, PLA2G2E, PLA2G2F, PLA2G3, PLA2G4A, PLA2G4C, PLA2G4F, PLA2G5, PLA2G6, PLA2G7, PLA2R1, PLAA, PLAAT1, PLAAT2, PLAAT3, PLAAT4, PLAAT5, PLAC1, PLAC8, PLAC8L1, PLAC9, PLAG1, PLAGL1, PLAGL2, PLAT, PLAU, PLAUR, PLB1, PLBD1, PLBD2, PLCB1, PLCB2, PLCB3, PLCB4, PLCD1, PLCD3, PLCD4, PLCE1, PLCG1, PLCG2, PLCH1, PLCH2, PLCL1, PLCL2, PLCXD2, PLCXD3, PLCZ1, PLD1, PLD2, PLD3, PLD4, PLD5, PLD6, PLEC, PLEK, PLEK2, PLEKHA1, PLEKHA3, PLEKHA4, PLEKHA5, PLEKHA6, PLEKHA7, PLEKHA8, PLEKHB1, PLEKHB2, PLEKHF1, PLEKHF2, PLEKHG1, PLEKHG2, PLEKHG3, PLEKHG4, PLEKHG4B, PLEKHG5, PLEKHG6, PLEKHH1, PLEKHH2, PLEKHH3, PLEKHJ1, PLEKHM1, PLEKHM2, PLEKHN1, PLEKHO1, PLEKHO2, PLEKHS1, PLG, PLGRKT, PLIN1, PLIN2, PLIN3, PLIN4, PLIN5, PLK1, PLK2, PLK3, PLK4, PLK5, PLLP, PLN, PLOD1, PLOD2, PLOD3, PLP1, PLP2, PLPBP, PLPP1, PLPP2, PLPP3, PLPP4, PLPP5, PLPP6, PLPP7, PLPPR1, PLPPR2, PLPPR3, PLPPR4, PLPPR5, PLRG1, PLS1, PLS3, PLSCR1, PLSCR2, PLSCR4, PLTP, PLVAP, PLXDC1, PLXDC2, PLXNA1, PLXNA2, PLXNA3, PLXNA4, PLXNB1, PLXNB2, PLXNB3, PLXNC1, PLXND1, PM20D1, PM20D2, PMAIP1, PMCH, PMEL, PMEPA1, PMF1, POLR2A, POLR2B, POLR2C, POLR2D, POLR2E, POLR2F, POLR2G, POLR2H, POLR2I, POLR2J, POLR2K, POLR2L, POLR3A, POLR3B, POLR3C, POLR3D, POLR3F, POLR3G, POLR3GL, POLR3H, POLR3K, POLRMT, POM121L12, POM121L2, POMC, POMGNT1, POMGNT2, POMK, POMP, POMT1, POMT2, PON1, PON2, PON3, POP4, POP5, POP7, POPDC2, POPDC3, POR, PORCN, POSTN, POT1, POU1F1, POU2AF1, POU2F1, POU2F2, POU2F3, POU3F1, POU3F2, POU3F3, POU3F4, POU4F2, POU4F3, POU5F1B, POU5F2, POU6F1, POU6F2, PP2D1, PPA1, PPA2, PPAN, PPARA, PPARD, PPARG, PPARGC1A, PPARGC1B, PPAT, PPBP, PPCDC, PPCS, PPDPF, PPDPFL, PPEF1, PPEF2, PPFIA1, PPFIA2, PPFIA3, PPFIA4, PPFIBP1, PPFIBP2, PPHLN1, PPIB, PPIC, PPID, PPIE, PPIF, PPIG, PPIH, PPIL1, PPIL2, PPIL3, PPIL4, PPIL6, PPIP5K1, PPIP5K2, PPL, PPM1A, PPM1B, PPM1D, PPM1E, PPM1F, PPM1G, PPM1H, PPM1J, PPM1K, PPM1L, PPM1M, PPM1N, PPME1, PPOX, PPP1CA, PPP1CB, PPP1CC, PPP1R10, PPP1R11, PPP1R12A, PPP1R12B, PPP1R12C, PPP1R13B, PPP1R13L, PPP1R14A, PPP1R14C, PPP1R14D, PPP1R15A, PPP1R15B, PPP1R16A, PPP1R16B, PPP1R17, PPP1R18, PPP1R1A, PPP1R1B, PPP1R1C, PPP1R2, PPP1R21, PPP1R26, PPP1R2C, PPP1R35, PPP1R36, PPP1R3A, PPP1R3C, PPP1R3D, PPP1R3E, PPP1R3F, PPP1R7, PPP1R8, PPP1R9A, PPP1R9B, PPP2CA, PPP2CB, PPP2R1A, PPP2R1B, PPP2R2A, PPP2R2B, PPP2R2C, PPP2R2D, PPP2R3A, PPP2R3C, PPP2R5A, PPP2R5B, PPP2R5C, PPP2R5D, PPP2R5E, PPP3CA, PPP3CB, PPP3CC, PPP3R1, PPP3R2, PPP4C, PPP4R1, PPP4R2, PPP4R3A, PPP4R3B, PPP4R3C, PPP4R4, PPP5C, PPP6C, PPP6R1, PPP6R2, PPP6R3, PPRC1, PPT1, PPTC7, PPWD1, PPY, PQBP1, PRAC1, PRADC1, PRAF2, PRAG1, PRAM1, PRAME, PRAMEF12, PRAP1, PRB3, PRB4, PRC1, PRCC, PRCP, PRDM1, PRDM10, PRDM11, PRDM12, PRDM13, PRDM14, PRDM15, PRDM16, PRDM2, PRDM4, PRDM5, PRDM6, PRDM7, PRDM9, PRDX1, PRDX2, PRDX3, PRDX4, PRDX5, PRDX6, PREB, PRELID1, PRELID2, PRELID3A, PRELID3B, PRELP, PREP, PREPL, PREX1, PREX2, PRF1, PRG2, PRG3, PRG4, PRICKLE1, PRICKLE2, PRICKLE3, PRIM1, PRIM2, PRIMA1, PRIMPOL, PRKAA1, PRKAA2, PRKAB1, PRKAB2, PRKACA, PRKACB, PRKACG, PRKAG1, PRKAG2, PRKAG3, PRKAR1A, PRKAR1B, PRKAR2A, PRKAR2B, PRKCA, PRKCB, PRR23E, QNG1, QTGAL, RIMOC1, S1PR3, SACK1A, SACK1B, SACK1C, SACK1D, SACK1E, SACK1F, SACK1H, SAXO4, SPACDR, SPATA31G1, SPATA31H1, SPMIP2, SPMIP4, SPMIP6, TMED7, TSLIG2, TSLIG3A, TSLIG3B, TSLIG3C, USP33, USP34, USP35, USP36, USP37, USP38, USP39, USP4, USP40, USP42, USP44, USP45, USP46, USP47, USP48, ZNF584, ZNF585A, ZNF586, ZNF587, ZNF589, ZNF592, ZNF593, ZNF594, ZNF596, ZNF597, ZNF598, ZNF599, ZNF600, ZNF606, ZNF607, ZNF608, ZNF609, ZNF610, ZNF614, ZNF615, ZNF618, ZNF619, ZNF620, ZNF621, ZNF622, ZNF623, ZNF624, ZNF625, ZNF626, ZNF627, ZNF628, ZNF629, ZNF630, ZNF638, ZNF639, ZNF641, ZNF644, ZNF646, ZNF649, ZNF652, ZNF653, ZNF654, ZNF655, ZNF660, ZNF662, ZNF664, ZNF665, ZNF667, ZNF668, ZNF669, ZNF670, ZNF671, ZNF672, ZNF674, ZNF675, ZNF677, ZNF678, ZNF680, ZNF682, ZNF683, ZNF684, ZNF687, ZNF688, ZNF689, ZNF691, ZNF692, ZNF696, ZNF697, ZNF7, ZNF70, ZNF700, ZNF701, ZNF704, ZNF706, ZNF707, ZNF708, ZNF71, ZNF710, ZNF711, ZNF713, ZNF718
Column: medi-105-e48175-s001.xlsx-Table_S1-after_merge-Supplemental_Table_S1_Expression_matrix_of_Gene_Symbol

Genes (45): ACTB, AKT1, ATRX, BABAM2, BRAF, CBS, CCK, CD274, CD4, CD8A, CDKN2A, CTLA4, CTNNB1, EGF, EGFR, ERBB2, FUBP1, GAPDH, GFAP, H3-3A, H3-3B, HAVCR2, HIF1A, IDH1, IDH2, LAG3, MGMT, MTOR, MYC, NES, NF1, OLIG2, PDCD1, PDCD1LG2, PDGFRA, PIK3CA, PIK3CB, PIK3CD, PIK3CG, PROM1, PTEN, STAT3, TERT, TGFB1, TP53
Column: medi-105-e48175-s001.xlsx-Table_S3_MalaCards-Supplemental_Table_S3_Glioma-related_genes

Genes (438): ABCC1, ABCC5, ABHD12, ACADSB, ACO1, ACOT1, ACSF2, ACSL1, ACSL3, ACSL4, ACVR1B, ADA2, ADAM23, ADAMTS13, ADIPOQ, AEBP2, AGPAT3, AGPS, AHCY, AIFM2, AKR1C1, AKR1C2, AKR1C3, AKT1S1, ALDH3A2, ALOX12, ALOX12B, ALOX15, ALOX15B, ALOX5, ALOXE3, AMBP, AMN, ANO6, APTX, AQP3, AQP5, AQP8, AR, ARF6, ASAH2, ATF2, ATF3, ATF4, ATG13, ATG16L1, ATG3, ATG4D, ATG5, ATG7, ATM, ATP5MC3, BACH1, BAP1, BCAT2, BECN1, BEX1, BID, BLM, BMAL1, BRD2, BRD3, BRD4, BRD7, BRDT, BRPF1, C4B, CA9, CAMKK2, CARS1, CAT, CAV1, CBS, CCDC6, CD44, CD82, CDC25A, CDCA3, CDH1, CDKN1A, CDKN2A, CDO1, CFL1, CGAS, CHAC1, CHMP1A, CHMP5, CHMP6, CHP1, CIRBP, CISD1, CISD2, CISD3, CLTRN, COPZ1, COX4I2, CP, CPEB1, CPSF4, CREB1, CREB3, CREB5, CS, CTSB, CYB5R1, CYBB, CYGB, CYP4F8, DAZAP1, DCAF7, DDR2, DECR1, DHODH, DLD, DNAJB6, DPEP1, DPP4, DUOX1, DUOX2, ECH1, EGFR, EGLN2, EGR1, ELAVL1, ELOVL5, EMC2, ENO3, ENPP2, EPAS1, ETV4, EZH2, FABP4, FADS1, FADS2, FANCC, FANCD2, FAR1, FBN2, FBXW7, FGF21, FH, FLT3, FNDC5, FOXO4, FTH1, FTL, FTMT, FURIN, FXN, FZD7, G6PD, GAA, GABARAPL1, GABARAPL2, GALNT14, GCH1, GCLC, GDF15, GJA1, GLRX5, GLS2, GOT1, GPAT4, GPX4, GRIA3, GSK3B, GSTM1, GSTZ1, HCAR1, HDDC3, HELLS, HIF1A, HILPDA, HMGB1, HMOX1, HRAS, HSF1, HSPA5, HSPB1, HTT, IDH1, IDH2, IDO1, IFNA1, IFNA10, IFNA13, IFNA14, IFNA16, IFNA17, IFNA2, IFNA21, IFNA4, IFNA5, IFNA6, IFNA7, IFNA8, IFNG, IL1B, IL6, INTS2, IREB2, IRF6, ISCU, JUN, JUP, KDM3B, KDM4A, KDM5A, KDM5C, KDM6B, KEAP1, KIF20A, KLF2, KLHDC3, KMT2D, KRAS, LAMP2, LCE2C, LCN2, LGMN, LIFR, LIG3, LONP1, LPCAT3, LPIN1, LYRM1, MAP1LC3A, MAP3K11, MAP3K14, MAPK1, MAPK14, MAPK3, MAPK8, MAPK9, MAPKAP1, MARCHF5, MDM2, MDM4, MEF2C, METTL14, MFN2, MGST1, MIB1, MIB2, MICU1, MIOX, MLLT1, MLST8, MMD, MPC1, MS4A15, MT1G, MTCH1, MTDH, MTF1, MTOR, MUC1, MYB, MYCN, NCOA3, NCOA4, NDRG1, NDUFAB1, NEDD4, NEDD4L, NF2, NFE2L2, NFS1, NOS2, NOX1, NOX3, NOX4, NOX5, NQO1, NR1D1, NR1D2, NR4A1, NR5A2, NRAS, NT5DC2, NUPR1, OSBPL9, OTUB1, P4HB, PACC1, PANX1, PANX2, PAQR3, PARK7, PARP1, PARP10, PARP11, PARP12, PARP14, PARP15, PARP16, PARP2, PARP3, PARP4, PARP6, PARP8, PARP9, PDK4, PDSS2, PEBP1, PEDS1, PEX10, PEX12, PEX2, PEX3, PEX6, PGD, PGRMC1, PHF21A, PHKG2, PIEZO1, PIK3CA, PIR, PLA2G6, PLIN2, PML, POM121L12, POR, PPARA, PPARD, PPARG, PPP1R13L, PRDX1, PRDX2, PRDX6, PRKAA1, PRKAA2, PRKCA, PROK2, PROM2, PRR5, PTEN, PTPN18, PTPN6, QSOX1, RAPGEF1, RARRES2, RB1, RBMS1, RELA, RICTOR, RPA1, RPL8, RPTOR, RRM2, RUNX1T1, SAT1, SCD, SCP2, SELENOI, SENP1, SESN2, SFN, SIAH2, SIRT1, SIRT2, SIRT3, SIRT6, SLC11A2, SLC16A1, SLC1A5, SLC25A28, SLC25A5, SLC38A1, SLC39A14, SLC39A7, SLC3A2, SLC40A1, SLC7A11, SLTM, SMAD7, SMG9, SMPD1, SNCA, SNX4, SNX5, SOCS1, SOX2, SQSTM1, SRC, SREBF1, SREBF2, SRSF9, STAT3, STING1, STK11, SUV39H1, TAFAZZIN, TBK1, TCN1, TEAD1, TERT, TF, TFAM, TFAP2A, TFR2, TFRC, TGFB1, TGFBR1, TIMM9, TIMP1, TLR4, TMBIM4, TMSB4X, TMSB4Y, TNFAIP3, TOR2A, TP53, TP63, TRIB2, TRIM21, TRIM26, TRIM46, TSC1, TTPA, TXN, TYRO3, ULK1, ULK2, USP11, USP35, USP7, VCP, VDAC2, VDR, WIPI1, WIPI2, WWTR1, YAP1, YTHDC2, YY1AP1, ZEB1, ZFP36
Column: medi-105-e48175-s001.xlsx-Table_S4-Supplemental_Table_S4_Ferroptosis-related_genes

Genes (68): ABCC5, ACADSB, ADAM23, AGPS, AKR1C2, ANO6, BEX1, BLM, CA9, CAMKK2, CAV1, CD44, CDCA3, CDKN1A, CDKN2A, CISD1, CP, CYBB, ENPP2, EZH2, FANCD2, FBXW7, FNDC5, FZD7, GAA, GABARAPL1, GALNT14, GDF15, GLS2, GOT1, GRIA3, HELLS, HMOX1, IDH1, IL1B, KIF20A, MAP1LC3A, MAPK9, MEF2C, MYCN, NEDD4, NEDD4L, NOX4, NR1D1, NT5DC2, NUPR1, P4HB, PANX2, PARP12, PARP14, PARP9, PDK4, PIEZO1, PLIN2, RRM2, SLC40A1, SNCA, SOX2, TF, TGFB1, TGFBR1, TIMP1, TNFAIP3, TP53, TRIB2, TYRO3, ULK1, WWTR1
Column: medi-105-e48175-s001.xlsx-Table_S5-Supplemental_Table_S5_Glioma_ferroptosis-related_genes

Paper: PMC13593019
